Paper: PMC11817871
Source: Rummagene, which extracts columns of genes from supplementary tables. Genes are given as human symbols even where the study used another organism, and not in the table's order.

Column: 40478_2025_1943_MOESM1_ESM.pdf-42-RT-PCR
Genes (8): REEP6, PAX6, ARR3, NRL, NR2E3, VSX2, GAPDH, CRX
